Paper: PMC12455341
Source: Rummagene, which extracts columns of genes from supplementary tables. Genes are given as human symbols even where the study used another organism, and not in the table's order.

Column: eh5c00053_si_001.pdf-1-Group
Genes (12): IL17A IL17B IL17C IL17F IL17RA IL17RB IL1B IL2RA SLC7A2 SMAD1 SMAD3 TGFB1

Column: eh5c00053_si_001.pdf-2-TNFRSF1A
Genes (12): MMP2 MMP9 SLC7A11 SMAD2 SMAD4 SMAD5 SMAD6 SMAD7 TGFB2 TGFBR1 TGFBR2 TNFRSF1B

Column: eh5c00053_si_001.pdf-3-SMAD9
Genes (11): FNDC4 IL7R TGFB1I1 TGFB3 TGFBI TGFBR3 TNFRSF13C TNFRSF14 TNFRSF21 TNFRSF4 TNFRSF9
